Paper: PMC12144425
Gene lists read by software from the paper's tables and supplementary files (Rummagene). Names were converted to human gene symbols, whatever the organism studied; row order is not kept.

Column: main.nxml-Table_1-Targeting_genes_by_miRNA
Genes (10): ATP2A2 ATR ATXN1 BMPR2 CDK6 EYA3 FOXC1 KLF5 PTBP1 TWIST1
